Paper: PMC12801670
Gene lists read by software from the paper's tables and supplementary files (Rummagene). Names were converted to human gene symbols, whatever the organism studied; row order is not kept.

Column: 40246_2025_888_MOESM1_ESM.xlsx-Supplement_table_5-Unnamed_26
Genes (24): ANKRD11, SKAP1, NQO1, BPTF, FTO, CLPTM1L, TYR, LPA, GOLPH3L, APOH, HYKK, ABO, DCAF5, CASP8, ATXN2, L2HGDH, BNC2, XKR6, TOMM40, SLC39A12, PXMP4, SLC39A8, SLA2, EDEM2

Column: 40246_2025_888_MOESM1_ESM.xlsx-Supplement_table_8-Supplementary_Table_8_MAGMA_analysis_identified_242_genes_231_unique_genes_associated_with_comorbidity_risk_genes
Genes (210): RPRD2, ZPBP2, PXK, IL6R, XRCC3, PSMA1, AP3M2, CBFA2T2, RAB5B, NCOA6, ADAMTS7, SPG7, ID1, SEC24C, DRC4, XKR6, SLC39A12, SPATA33, KPNA2, TRPC4AP, LIME1, MFAP3, NEURL4, SLC9B2, DRD2, DLGAP4, BPTF, SKAP1, MAST2, MSRA, WWP2, IL6, DCAF5, MYH7B, CLP1, POFUT4, PLAGL2, CBFA2T3, TUBB3, PRUNE1, RPP14, CLU, ERBB3, GRM5, CHRNB4, PITX2, FLACC1, NICN1, CKB, THOC5, NACA, LRRFIP2, CLPTM1L, NPC1, CHMP4B, L3MBTL3, PKHD1, MANBA, NDST2, PYDC1, BAG5, EIF5A, TMEM106B, HSD17B6, PNPLA3, VMAC, TOMM40, SOX7, PDHB, LIF, HYKK, PHIP, CHRNA3, NOX4, RCN3, TYR, PRDM7, APEH, CAMK2G, PLAT, MCL1, CPN1, KLC1, ZFYVE21, UBQLN4, RLF, UQCR10, AGAP5, FOXP1, ANKRD11, IREB2, RP1L1, BLK, EPM2AIP1, NOL4L, CAMKV, ATP5F1B, WT1, RBM12, BPIFA3, SAMM50, EFCAB8, NECAB3, UBE2D3, RMC1, RERE, TRAIP, PXMP4, BDNF, WNK1, FCGRT, CDH15, NDUFS3, IRAK1BP1, PPP1R13B, FCGR2B, ADGRB2, E2F1, MTMR3, CABP1, FCGR3B, RALY, SNTA1, SLC23A1, TANC1, SLC2A4RG, ADAR, APOE, PRPF3, EXD2, DBNDD1, SLC9B1, HSD17B12, COPB1, PTPMT1, RASIP1, TRMT61A, CHRNA4, CCDC171, RNF123, GSDMB, ZPBP, ABHD6, EDEM2, PNPO, LETMD1, CDK10, ZNF341, CRTAC1, ZKSCAN5, BMAL1, CEP120, TNFRSF6B, CPNE7, PABPC4, CYP19A1, UBA7, MLH1, RRAS2, DCAF4, CHRNA5, BSN, FCGR3A, TGM3, LTK, CDK2AP1, FTO, DPEP1, NFS1, ARFRP1, IP6K1, SYNPO2L, NFAT5, ADGRV1, MON1A, CDKN2B, TARS2, EPB41L1, ZSWIM8, KMT5A, ECM1, SETDB1, PSMA4, KLRC4, IRF4, CYP2B6, NARS2, C20orf173, SP2, CSRNP2, XPO7, GET1, GSS, BNC2, CPNE1, ZGPAT, LAMA2, SCN2A, MST1R, RTEL1, VWC2, HIGD1C, VPS9D1, NIPSNAP1, PDE3B, MARK3, PTGES3, CDK5RAP1, PIK3R3, EFNA1

Column: 40246_2025_888_MOESM1_ESM.xlsx-Supplement_table_8-Unnamed_8
Genes (216): DLGAP4, NARS2, MFAP3, CHMP4B, BLK, E2F1, NACA, PRPF3, CHRNA4, CHRNB4, TGM3, ADGRB2, RCN3, CLU, BPTF, CBFA2T2, ZGPAT, SEC24C, SETDB1, RBM12, CDK5RAP1, RERE, SLC2A4RG, NDST2, DBNDD1, APOE, SLC9B1, EPB41L1, IRF4, VWC2, PXMP4, ZKSCAN5, ATP5F1B, CPN1, PNPO, LRRFIP2, CYP2B6, HSD17B6, RP1L1, UBA7, RRAS2, ADAR, TRPC4AP, CKB, BMAL1, TOMM40, UBE2D3, MAST2, GRM5, KLC1, IREB2, CEP120, KMT5A, RMC1, VMAC, SLC39A12, KLRC4, ID1, CDH15, LTK, FLACC1, NICN1, ADAMTS7, MYH7B, PKHD1, TYR, TUBB3, RASIP1, SPG7, SYNPO2L, CSRNP2, CDK2AP1, ZSWIM8, TMEM106B, PSMA1, DPEP1, DHRS11, GSDMB, PHIP, ECM1, GET1, NFAT5, EFCAB8, RNF123, CYP19A1, CDK10, PDHB, TRMT61A, KLRC4-KLRK1, AGAP5, TNFRSF6B, CLPTM1L, WT1, CHRNA5, MRM1, LIF, UQCR10, GGNBP2, FCGR3B, WWP2, FOXP1, CABP1, BNC2, RAB5B, RTEL1, PTGES3, NPC1, C20orf173, SOX7, NCOA6, TARS2, PNPLA3, CLP1, IRAK1BP1, BSN, POFUT4, PRDM7, EXD2, RPP14, RLF, PYDC1, ZFYVE21, SPATA33, TRAIP, RALY, ZPBP, PABPC4, PLAGL2, CHRNA3, EDEM2, CRTAC1, VPS9D1, DRC4, BDNF, ZNF341, MST1R, CBFA2T3, FCGR3A, GSS, KPNA2, PDE3B, SNTA1, SKAP1, ERBB3, LETMD1, XRCC3, TANC1, PIK3R3, MLH1, NOL4L, EPM2AIP1, NFS1, NECAB3, IL6R, COPB1, HYKK, XKR6, BPIFA3, DCAF4, ABHD6, PPP1R13B, SAMM50, FTO, IP6K1, CPNE1, SLC23A1, WNK1, MSRA, PITX2, LIME1, XPO7, UBQLN4, BAG5, NOX4, ARFRP1, LAMA2, MTMR3, ADGRV1, L3MBTL3, ZPBP2, SLC9B2, APEH, FCGRT, NDUFS3, FCGR2B, EFNA1, MANBA, PSMA4, PXK, CPNE7, DCAF5, PLAT, PTPMT1, HSD17B12, ANKRD11, HIGD1C, CDKN2B, CAMKV, PRUNE1, ACTL10, SP2, DRD2, RPRD2, ZNHIT3, THOC5, NIPSNAP1, AP3M2, CCDC171, IL6, MCL1, NEURL4, EIF5A, CAMK2G, MARK3, MON1A, SCN2A

Column: 40246_2025_888_MOESM1_ESM.xlsx-Supplement_table_9-Supplementary_Table_9_MAGMA_combined_with_POPS_screening_POPS_score_1; 40246_2025_888_MOESM1_ESM.xlsx-Supplement_table_9-Unnamed_1
Genes (7): CLU, EFNA1, IRF4, ERBB3, FOXP1, BNC2, APOE

Column: 40246_2025_888_MOESM1_ESM.xlsx-Supplement_table_10-Supplementary_Table_10_SMR_analysis_from_eQTL_to_MTAG-HF_FDR_0_05_and_p_HEIDI_0_01
Genes (170): LIME1, PDHB, ASIP, PTCD1, KLRC4, ANXA9, DRD2, SLC39A12, SETDB1, GAB2, HORMAD1, FANCA, RPTOR, MTMR9, FLACC1, ITCH, UBA7, SLC2A4RG, EDEM2, HM13, BLOC1S2, CASP8, MYOZ1, THOC5, NPC1, CTSK, CISD2, INKA1, COA8, HACD1, AGAP5, SYNPO2L, KLC1, GOLPH3L, ARFRP1, BDH2, SH2B1, MST1R, IREB2, CERS2, CCNT2, RPS26, IL27, PDE3B, CTSS, DCUN1D4, GSDMB, ORMDL3, ZPBP2, SPDYE5, PABPC4, IER3IP1, CAMKV, SULT1A2, CLN3, RBM6, PPP1R13B, SPATS2L, NQO1, TUFM, WWP2, CKB, GGT7, RASIP1, KLRC2, RTEL1, NFAT5, NPIPB7, SPATA2L, TRMT61A, CPN1, DPYD, PIK3R3, CRTAC1, ZFYVE21, NCOA6, ADAR, MSRA, RRN3, VWA2, GTF2IRD2, CLEC18A, IKZF3, RRAS2, GSS, FCGR2B, LOXL4, PDE1C, MET, CDH15, ACTN2, KCNN3, BPTF, IRAK1BP1, KLRC3, PIGU, CDK5RAP1, SCN2A, CHRNB4, STX7, ARNT, CWF19L1, STEAP1B, SLC35D4, CCDC171, DCAKD, SPDYE12, TMEM225B, ZGPAT, UBE2D3, SULT1A1, KLRC1, HPR, LSP1, IKZF4, KLRK1, CHRNA3, ACSF3, ECE2, MLH1, ZNF778, SACK1C, DNMBP, DBNDD1, MANBA, SGCD, FCHO2, NUPR1, RNF123, LRRFIP2, NDUFS2, MAMSTR, SGF29, RAB5B, VPS9D1, SPIRE2, NEK10, RMC1, SUOX, SBK1, GNA12, MAU2, COL9A2, CTSH, PHIP, MARK3, SLC22A31, PXK, TPCN2, TMEM176B, MAST2, SEC24C, NPIPB6, POFUT4, NTAN1, FTO, MAP1LC3A, PSMD3, CLEC18C, XRCC3, PSMA4, FUBP1, ZNF276, PBXIP1, APOE, NUS1, TMEM106B, STMN3, CPSF4, GMPPB

Column: 40246_2025_888_MOESM1_ESM.xlsx-Supplement_table_10-Unnamed_2
Genes (168): WWP2, GMPPB, PIK3R3, RNF123, ARNT, PTCD1, APOE, CTSK, PSMD3, XRCC3, NEK10, CWF19L1, GOLPH3L, TUFM, BPTF, SULT1A2, LSP1, NTAN1, DRD2, PPP1R13B, ORMDL3, SACK1C, GSDMB, GSS, SLC35D4, ZFYVE21, ZNF778, STMN3, MYOZ1, CCDC171, IER3IP1, CASP8, DPYD, CLN3, LIME1, ZPBP2, ACSF3, KLRC1, SLC2A4RG, ARFRP1, IKZF4, MARK3, BDH2, PIGU, DCUN1D4, MSRA, PDE1C, NPIPB7, SPIRE2, TMEM225B, FLACC1, RRAS2, SPATS2L, UBA7, FUBP1, VWA2, KCNN3, MST1R, CDK5RAP1, MAP1LC3A, INKA1, RTEL1, NUS1, RRN3, STEAP1B, CLEC18C, CTSH, BLOC1S2, PDHB, NFAT5, SLC39A12, NQO1, TPCN2, CERS2, LRRFIP2, CAMKV, PDE3B, SULT1A1, ACTN2, NCOA6, SH2B1, RPS26, FCHO2, AGAP5, MET, NDUFS2, ECE2, CPSF4, ANXA9, KLC1, HM13, SYNPO2L, COA8, KLRK1, KLRC3, COL9A2, SETDB1, ASIP, ZGPAT, PHIP, EDEM2, SGCD, ITCH, NPIPB6, PABPC4, TMEM176B, MLH1, GTF2IRD2, ZNF276, RASIP1, MAMSTR, CPN1, UBE2D3, IREB2, PXK, CKB, VPS9D1, RPTOR, PSMA4, TMEM106B, SBK1, IKZF3, SGF29, SEC24C, MANBA, FTO, CDH15, THOC5, LOXL4, RAB5B, IL27, CHRNB4, NUPR1, FCGR2B, SCN2A, DNMBP, STX7, IRAK1BP1, RBM6, RMC1, GNA12, FANCA, PBXIP1, ADAR, CLEC18A, KLRC2, HORMAD1, KLRC4, MAST2, MTMR9, CISD2, HACD1, GGT7, POFUT4, CCNT2, MAU2, SUOX, GAB2, HPR, TRMT61A, DCAKD, CRTAC1, NPC1, SPATA2L, SLC22A31, DBNDD1, CHRNA3, CTSS

Column: 40246_2025_888_MOESM1_ESM.xlsx-Supplement_table_16-Unnamed_3
Genes (206): C3orf18, CGREF1, SCG3, ITGAM, MAPRE1, MAFG, GALNT3, GSS, SLIT3, DAPK2, ITIH4, MAP4K5, SULT1A1, RORC, SLITRK6, CTSK, FSTL4, MAPK3, SEZ6L2, HP, ERBB3, ERLIN1, DEFB136, MRAS, SEMA3F, CA11, RMDN1, MRPL33, GDF5, CORO1A, CD63, MEGF10, MAPKAPK3, SAMHD1, NAALAD2, CGA, RHOA, NFKB1, IL36G, STAT3, YY1, LINGO1, CPNE1, GCKR, AKR7A3, TTC17, FLT3LG, NEO1, YWHAB, COX6A2, TNKS, STMN3, CA9, ETS2, RAB27A, BMPR2, CHST4, SORCS3, LSP1, ENO3, TEX29, ENTPD5, RRAS, PMVK, LYPLAL1, SOD2, CDKN1A, GPX1, TNFRSF6B, CAPN3, DPEP1, ZNF276, PLAT, COMP, ZNF23, LAT, DARS1, ELK3, NCAN, MSRA, AOC1, CRIM1, MSMP, ANGPTL7, FCGR1A, SUMF1, GPN1, DHX58, ITCH, KLC1, RBL2, PRG2, CDH15, PTN, PTPN1, GSTM1, TINF2, TNFRSF1A, DEF6, PRTG, CETN3, MANBA, CHGA, PREB, BPIFA2, VCAN, MST1R, TNC, CST1, PCDHB2, LCT, ADGRB3, EIF4B, GSR, GZMA, BPIFA1, IL38, HBEGF, FCGR2A, CLTA, BLK, AZGP1, SEZ6L, TXNDC12, IL17C, CTSS, BACH1, ENO1, DKK4, TYRO3, APOC1, LEPR, TMEM106B, CA6, SERPINA1, CASP10, ALKAL2, WWP2, PTK7, NRXN3, SF3B4, GAL3ST1, ERP29, RBM39, ACADS, ELANE, MST1, DCTPP1, ARG1, CST2, DIRAS3, NMT1, TNFRSF13C, NCF1, DEFB135, ZYX, GYS1, NEFH, C20orf173, PIEZO1, INHBC, GSTM4, IGFBP6, ASIP, PRSS27, NR1D1, BAX, TMX2, DCAF5, SEMA4A, CCL28, SEMA3B, IL6R, POR, SCAND1, BPIFB1, GSTM3, MIA, PLAU, P4HA1, EPB41L1, EPHA2, BOLA2, CD163, DBI, CXCL13, VPS4A, MAP1LC3A, CCL5, CALCA, IL1R2, JUND, RNF41, RAB3A, TFF2, SEMA5A, NECTIN2, SPN, FKBP2, SUOX, NMRK1, CRP, FCRLB, IL1RN, PF4V1, TLR4
